Paper: PMC11462069
Gene lists read by software from the paper's tables and supplementary files (Rummagene). Names were converted to human gene symbols, whatever the organism studied; row order is not kept.

Column: mmc5.xlsx-Sheet1-Gene
Genes (134): EWSR1, EIF4G1, CFLAR, HNRNPM, YPEL3, PRPF19, TXNIP, MRPL37, SGTA, ALYREF, KHSRP, PRCC, UHRF1, RGS2, CAD, UBAP2L, NCAPD2, BLTP1, LRRC59, SKA3, TRA2B, NUP188, USP39, NUCKS1, SLBP, NPRL3, HADH, GSN, RBBP7, MDC1, POM121, CNOT9, TCERG1, HSP90AA1, AZGP1, SMARCB1, DNMT1, PCYOX1, CCT5, CLIP4, ZFYVE1, DDX39A, MRPL4, SRRM1, DCTPP1, HNRNPK, ARHGDIA, RBM14, STMN1, RNF138, ZNF142, RRP1, CBX1, SF3B4, TOP1, MPHOSPH9, MR1, ILF2, LBR, SLC19A1, SMC4, SRSF1, SERINC1, PRRC2A, KIF22, SF3B2, HCFC1, RCC1, GOLGA8B, PTGES3, ANP32B, HMGB1, PTBP1, CALCOCO1, SNRPA, SSRP1, HNRNPU, HSP90AB1, RRP1B, RFC4, CHAMP1, LARP1, WDR76, ILF3, WBP11, CD63, PSIP1, POM121C, ETV4, PSMD3, PROSER1, EPS8L2, PNN, DLAT, KPNB1, CST3, DMXL1, SFPQ, PA2G4, RAD23A, USP10, SCAF4, NSD2, PTTG1IP, HDGF, CDH13, CPSF6, GNL2, ARID1A, PTMA, GMPS, TEAD4, EXOSC9, CYB5R1, DIS3L, USP22, YPEL5, PARP1, PSAP, GPS1, NASP, TMEM59, MCMBP, MSH6, PPRC1, TCOF1, SART3, SRSF3, DEK, SMPD4, DUT, CHCHD4, HMGA1, TMEM97
